Source: Rummagene, which extracts columns of genes from supplementary tables. Genes are given as human symbols even where the study used another organism, and not in the table's order.

Genes (244): SFRP2 MMP11 JUN PSAT1 WNT5B TIGIT ANLN ID2 FLNC LEPR AREG LAMB3 LTBP1 SELE SMAD1 XRCC3 JAM2 TYMP CKB SFRP4 GHR SPRY4 PIK3R1 FOXP3 LAMC2 KRT6B GZMM MYC NCAM1 MARCO CHAD HGF GATA4 ICAM1 HOXB13 EIF2AK3 MDM2 ITGB3 IL2RA TNN ASPM FXYD3 PTCH1 FGF18 RBX1 LTB HDC CD8B MAPT HNF1A ACVRL1 BTG2 JCAD CD27 MMP3 TWIST2 NOTCH1 CCR5 EYA4 KIT NRXN3 COL6A3 KRT5 THY1 CCL2 LEP COL4A6 CCND2 KAT2B ZFPM2 VCAN SFRP1 MMP14 PLA2G4F GAS1 LRRC32 GNLY CYP4F3 AKT3 MYCN TPSAB1 CD8A MMP7 CAV1 BNIP3 IGF1R CDKN2B WIF1 CCNE2 GABRP SOCS3 IBSP VEGFD THBS4 BAMBI F3 IRX1 RNASE2 E2F1 KDR IL6R CDKN1C MS4A2 DLGAP5 CDC25A CXCR6 HBB PLAT RASAL1 ACVR1C CDKN1B AGTR1 ITGAV CCL5 APOD GZMA STC1 PCK1 CCNA1 AXIN2 FBN1 NEIL3 CXCL12 RASGRF2 DTX1 RAD54L SERPINB5 FOS PDGFRB PPP2R1A FSTL1 BNC2 LRP2 IGF1 VIT PGR DDR2 SKA3 LIFR IL7R TGFB2 ADAM12 TCEAL1 CEACAM5 MEOX2 TWIST1 CPA3 ACTR3B FGF2 FGFR3 FZD7 RNF103 CDC14B CDH3 ISM1 FOXC2 PLD1 TP53 MAML2 TCF4 EYA1 SPP1 IL3RA COL9A3 IL6 IKZF3 KRT14 ZEB1 NR4A1 AGT INHBA CFD MKI67 RAD51C CXCL10 PIM1 GJB2 PRKCA SPRY1 JAK1 BMP5 BMP2 MME PSMB9 FLT3 MTOR RRM2 CACNA2D3 CD1E GREM1 IL1R2 GRB2 CXCL9 CNTFR NSD1 PLA2G2A KRT17 SKP1 EXO1 THBS2 SKP2 CDH2 NUF2 PDCD1LG2 HK2 FGL2 WNT5A CHI3L1 WNT2 XRCC2 CXCL13 CD274 PRKAA2 TGFB3 ID1 HAPLN1 FGFR4 DLL1 PTGER3 CLDN3 DCN FAP FGF1 VIM SOX10 HOXA7 BCL2L1 CCL21 FGF10 IDO1 TNFAIP6 SOX2 NR4A3 GADD45B KLRK1 SERBP1 LPL OGN RASGRP1 SPC25 CCL4 RPS6KB2 ELK3 IL2RB
Column: Table2.xlsx-DM_compared_to_PT-Unnamed_0

Genes (317): CD36 PIK3R5 TPSAB1 EDNRB LIFR BMPR1A PAX5 CCL5 FOXP3 ITGB6 ELF3 COLEC12 PLA2G4A CXCL13 AKT3 PIK3CD FAP GPR160 WNT5A NUDT1 GZMB MMP14 LTB TYK2 SHC4 EFNA3 CFD BAIAP2L1 GZMM IRX1 WNT2 SOCS1 WNT7B SPRY2 PTEN ENO1 SMAD3 WNT10A JCAD GRB2 KRT5 CXCL9 COL7A1 JUN FNBP1 TNKS2 MMP9 FOXC1 TGFB3 ISM1 TCF7L1 FANCF NFATC1 CRYAB MED1 DPT FLT3 IL3RA PRKACB CACNA2D3 CDH3 BLM ROCK1 BCL2L1 SFRP4 THBS1 THBS2 S1PR1 ARID1A CCL2 TWIST1 CCND2 LAMA3 PLA1A FGF10 BMP8A ACVRL1 IRF6 SOCS2 KRT14 BBOX1 CYBB MAML2 GZMA THY1 HDAC10 OLFML2B JAK2 FGF1 CD84 CAV1 TNN SPN ZEB1 FLI1 ADM PROM1 CHI3L1 PRKCB SPRY1 EYA2 BNC2 LEF1 GDF5 AGT BCL11A LEP TUBA4A FLRT3 CCL8 JAK1 RUNX3 ITGB3 TGFB2 TNFAIP6 MS4A2 BCL2A1 RORA IL2RA ADAM12 LAG3 NUPR1 SFRP1 SFN SOX9 MLLT3 HOXB3 FOSL1 DTX1 KRT6B DKK2 ID2 LFNG ITGB1 HAPLN1 IDO1 CXCR6 CCL3L1 SRPX CD8B IL11RA KIT VEGFA MSR1 IBSP FGF9 CCR2 PDGFRA HGF ZEB2 COMP INHBA VCAN TAP2 PIK3R2 GASK1B FGF18 ZNF205 KRT17 APOD IL10RA GNLY TIGIT TLE3 JAG1 CACNA1D CDKN2B RASGRP1 FZD7 MME KIAA0040 CD8A CD274 COL11A1 MYCT1 IL4R BCL6B PSMB9 SOX2 SIGIRR FSTL1 RBL1 BCL2 SMO EP300 TSPAN7 CXADR WT1 GAS1 BAX FBN1 RBL2 H2BC9 SNAI2 RASGRF1 FGF13 CD27 SERPINB5 IKZF3 CCL21 PTGS2 TGFB1 PALMD MARCO CLDN1 SFRP2 INHBB CTSW MFNG CLEC14A PLCE1 HDC CLEC5A SP1 TYMP PRKX WDR77 CD1E LRRC32 SHC2 MMP7 IL6R MAPK1 PIK3CG HEMK1 HDAC1 PRKACA KAT2B RPS6KA5 LIF CDKN2D CCL4 CDC14A CXCL5 H3C10 PTGDS GLI3 NKG7 HNF1A GABRP PSMB10 RAC3 IL7R GJB2 HBB THBS4 CKS1B PRKAA2 NUMBL LEPR FGFR2 BMP7 TNF CDKN1C NSD1 GPC4 RAD51C H1-2 SERPINH1 HK2 ISG15 CD19 OGN RAC2 MMP3 ITPR1 CD276 CDC25B FSTL3 EGLN3 SPP1 HEG1 LPL GRIA3 SLPI IL1B GREM1 ATM FST KLRK1 MMP11 CPA3 NSD3 DCN PHGDH FGFR4 BMP6 PRF1 MIA PPARG CMKLR1 MLH1 CDCA7L ASPN PLAT KRT7 IL1R2 FLNC RASGRF2 GRIN1 LAMB3 GZMH TIMP4 JAK3 CYP4F3 SOX10 ECM2 EMCN MEOX2 IL2RB RORB DDR2 PTGER3 PDGFRB NRCAM COL6A3 PRKCA
Column: Table2.xlsx-LNM_compared_to_PT-Unnamed_0

Genes (326): VEGFA EXO1 PPARG FNBP1 CXCR6 PRF1 KLRK1 EYA4 IL2RA RBL1 BAMBI SPRY4 NCAM1 PAX5 TSPAN7 HK2 GRB7 FXYD3 CLDN1 HEMK1 RUNX3 ITGB1 MAP2K4 ADAM12 CCR2 SACK1D PRKACB EYA1 GATA4 ZFPM2 JAK2 S1PR1 TIGIT OGN TAP1 ATM CXCL9 GHR SFRP1 BMP5 PTGDS GRB2 BNIP3 EFNA3 CEACAM5 RAC2 E2F1 FUT3 NR4A1 FLT3 FGL2 WDR77 ITPR1 JUN FOXC1 CYP4F3 BMP2 SOCS1 BAD SPN CKB ADD1 ASPN FLRT3 HBB BMP8A VCAN PIM1 IFT140 HOXB13 RAC3 DKK1 IL22RA2 MAPK1 CXCL5 IL3RA SKP1 TNKS2 VIM CENPF HDAC1 DTX4 GRIN1 MT1G ECM2 WNT7B HGF PTEN TMEM45B HAPLN1 PGR BCL11A KIF2C MFNG IL12RB2 ZBTB16 FST CD8B COL11A1 JAM2 CDKN1A VIT ZNF205 KCNB1 PIK3CG SMAD1 FOXM1 CHAD IBSP ADM OLFML2B AGT NKG7 GPC4 DLL1 SP1 COL4A6 ANLN PLA1A ITGB3 THBS4 CXADR CXCL12 XRCC2 FOSL1 CCL5 CCL2 CD44 KIF23 CCR5 MYCN KIFC1 TWIST1 CHIT1 COMP RASAL1 THBS2 HOXA7 PGK1 PTGER3 KRT17 CLEC14A TUBA4A FOXP3 SMO IL2RB MYC PKMYT1 IL1B FGFR2 RPS6KA5 SFN CKMT1A IKZF3 TBC1D9 ACVR1C CD1E WNT10A COLEC12 FANCF PSMB9 GADD45B NR4A3 AREG FOXC2 CLEC5A MRE11 MUC1 FSTL3 LTBP1 KAT2B PLCE1 PARP1 NUMBL RNASE2 PIK3CD DTX1 TNFSF10 WNT6 FGF9 CCL21 CLDN7 BCL2A1 ITGB6 PCK1 NEO1 RBL2 IL7R SOCS3 MEOX2 WNT5B CDH2 SPP1 RASGRP1 TSPAN1 VEGFD SERPINH1 GZMM PDCD1LG2 CDC14B TRIP13 WIF1 RBX1 CYBB LTB INHBB SLPI DKK2 CD274 JAK1 TAP2 CTSW JAG1 LAMA3 IL11RA CXCL10 ID1 HDAC10 SELE AKT3 CACNA2D3 NOTCH1 GADD45A RB1 PPP2R1A MAML2 CCL4 KDR FBN1 EYA2 PRKCB ARID1A TP53 PDK4 MME SERBP1 GZMA NFATC1 CDC25C PSMB10 BCL2 CRYAB NUF2 FOS TNFAIP6 LAMB3 CD84 PTGS2 ACVRL1 TCF4 BCL6B CDKN1B CMKLR1 PHGDH BMP6 ELK3 CD276 PRC1 TNF MLLT3 IL6 GREM1 GZMB CHI3L1 LEPR WNT11 RORB HOXB3 ROCK1 RORA DEPDC1 LEP CXCL13 EIF2AK3 H2BC26 BNC2 NRCAM ATOSA CDCA5 IDO1 GDF5 PIK3R5 SRPX DPT THBS1 FLI1 TMPRSS2 CDC25A TLE3 ICAM1 CCND2 FGF2 CD8A CLDN3 GZMH JAK3 H1-2 PECAM1 LEF1 RASGRF1 PLA2G2A LAG3 BLVRA FZD8 CDC14A AXIN2 SNAI2 CD19 NUPR1 IL10RA PRKACA RRM2 PSAT1 POPDC3 CCL3L1 MED1 CD27 EGLN2 BTG2 MSR1 SMAD3 BMP7 TAPBP BAIAP2L1 EP300 GNLY
Column: Table2.xlsx-DM_compared_to_LNM-Unnamed_0

Genes (36): PARP2 GZMH TMPRSS4 CXCL8 NFKBIZ WNT2 SIDT1 ITGB1 IBSP TNKS2 GJB2 MMP9 MLLT3 NUPR1 ALDOA ARID1A BTG2 TNFSF10 JAK2 ALDH1A1 NETO2 MUS81 COL11A1 SPP1 NRCAM LAMB3 FGF12 RPS6KA5 DKK1 GREM1 BMP8A MUC1 CDH2 HIF1A EIF4EBP1 CDH1
Column: Table3.xlsx-Visceral-Unnamed_0

Genes (35): ASPN WNT2 SELE RASGRF2 AGR2 MYC LFNG TFDP1 MET SLPI TLE3 BMPR2 GASK1B ARNT2 CEACAM5 CHIT1 OLFML2B LRP2 KCNB1 COMP GABRP IL20RA LEF1 CDCA7L SOX10 NEO1 CHAD NAT1 CLEC5A NETO2 PDE9A ATOSA RELN SLC44A4 PHGDH
Column: Table3.xlsx-Skin-Unnamed_0

Genes (21): HDAC5 RPS6KB2 MT1G SNAI1 TNKS2 CBLC CAMK2B FGF12 WNT11 HDAC2 JAK2 SPP1 HEMK1 CD24 IL6R ZIC2 GREM1 ACTR3B TMPRSS4 NETO2 POLD1
Column: Table3.xlsx-Liver-Unnamed_0

Genes (67): BTG2 TYMS EIF4EBP1 ACVR1B NFKBIZ CXCL8 RB1 GPR160 RORB IL11RA OCLN FOSL1 RPS6KA5 PARP2 MLPH FST GRB7 ALDH1A1 TNFSF10 NSD1 KIAA0040 CDC20 PREP SFN PIK3CD DTX3 ERBB2 CACNA1D GGH MUS81 MS4A2 NAT1 ARID1A CDKN1B TYK2 ORC6 CSF3R DLL3 SLC44A4 MLLT3 ZNF205 SPDEF BMP4 HGF SIDT1 NUDT1 NRCAM IBSP AR MMP9 CDH1 WNT5A TNN EIF3B NDC80 HEMK1 NETO2 ERBB4 JAK2 MAPK1 CHEK2 BMP7 MUC1 APOE RPS6KB1 GJB2 AXIN2
Column: Table3.xlsx-Lung-Unnamed_0

Genes (73): RNF103 NR4A3 TNFSF10 SMC1B GADD45B FOS SMAD3 ADD1 DEPDC1 SUV39H2 SLPI GASK1B TLE3 BBOX1 PDGFRB SHC2 NAT1 COL6A3 DLL4 COLEC12 BAIAP3 GADD45G HNF1A BTG2 MLPH PARP1 SFRP4 ARNT2 AXIN2 SIX1 IGF1R HDAC11 THY1 BCAS1 OLFML2B TGFB1 DUSP6 ANXA9 JAG1 THBS4 ZFPM2 NETO2 NDP NCAPH2 ACVR1B RB1 FOSL1 CXXC5 VCAN ECM2 CACNA1D GATA3 NR4A1 MLH1 BMPR2 CCNE2 TNFAIP6 TFF1 PLAT SKP2 DLGAP5 ELF3 GGH FUT3 SLC44A4 COMP TGFB3 SERBP1 ASPN LFNG DNAJC12 FBN1 CHAD
Column: Table3.xlsx-Lymph_node_metastases-Unnamed_0

Genes (221): CDH3 ELK3 COL7A1 TCF4 KIF14 CHEK2 ACTR3B AR GASK1B PKMYT1 TLE3 CCL7 CACNA1D MCM2 PIP AXIN2 BCAS1 TBC1D9 IL1B CDC20 SKA3 TOP2A CLEC14A PRKAA2 BMP4 PLAT SKP2 PRC1 E2F1 TNN BAD PYCARD IGF1R E2F5 AGR2 GGH HOXA5 JCAD KIFC1 EXO1 IL2RA PGK1 FOXM1 MKI67 ADCY9 MAP3K12 BMPR1B TTK RBL1 APOD ANLN FOSL1 ESR1 ZEB1 BBC3 ARNT2 CEP55 SLC44A4 CCNE2 PDE9A PLA2G3 CCND2 SFRP2 SMAD5 MUC1 IDO1 DUSP6 HBB SYTL4 NEIL1 TRIP13 CRYAB CXXC5 WNT5A NSD1 NTRK2 EIF4EBP1 PREP FOS SCUBE2 DNAJC12 BAG1 CDCA5 MYCT1 TIE1 SERBP1 PTTG1 FZD8 ATOSA AGTR1 ELF3 CDC6 IL12RB2 GPR160 PIK3R2 SLC39A6 HOXB3 OGN SPDEF HGF CDK1 BMP7 LFNG PDGFRB NETO2 BTG2 TFF3 CCNE1 CEACAM5 RPS6KA5 BNC2 KDR BCL2 RRM2 BLM ZFPM2 AURKB IL13RA1 GTF2H2 LRRC32 DEPDC1 MAP2K4 NFKBIZ TSPAN1 SIGIRR CDKN3 DDB2 TFF1 PSAT1 ORC6 ECM2 MYBL2 ARID1A SACK1D RB1 PARP1 MLH1 PCNA DTX3 MCM3 DCN ATAD2 GATA3 IGF1 DUSP4 ROBO4 CACNA2D1 CHAD CCNA2 FGF10 PHGDH KIAA0040 ENO1 HEMK1 KIF23 GADD45G LTBP1 PLCB4 HOXA7 MUS81 JAM2 HDAC2 RFC4 DTX1 MIS18A KIF2C ERBB4 HOXA9 BMPR2 DKK1 CDC25A CD44 ASPN DLL4 SIDT1 NRXN3 EIF3B TNFSF10 RNF103 CDC25C UBE2C NDC80 CCNB1 FLRT3 CKS1B MELK NEO1 ASPM OCLN CENPF PRKDC AURKA ADM MLPH MEOX2 XRCC2 TYMS BORCS7 HSPA2 TEK FOXA1 POLQ CDH5 MAD2L1 BIRC5 SP1 MLLT3 TGFB3 RAD54L FGF18 MARCO MFNG SUV39H2 KIF11 NAT1 DLGAP5 CA12 CHI3L1 PARP4 TGFB1 THBS4
Column: Table3.xlsx-Bone-Unnamed_0

Genes (41): PRKDC LRRC32 SIDT1 MIS18A SLC39A6 MUC1 PLA2G3 ATOSA PIP BMP4 ASPN CHAD DLGAP5 DLL4 CCNE1 DTX3 SCUBE2 TTK SACK1D KIF2C PDGFRB ADM RB1 LFNG CKS1B SLC44A4 ELF3 XRCC2 KIAA0040 NFKBIZ ARNT2 TRIP13 CHEK2 BMP7 AURKB RFC4 AR GASK1B TNFSF10 CCNA2 PRC1
Column: Table5.docx-0-Unnamed_0

Genes (738): S100A14 BNC2 IL10RA CD8A PLD1 PIK3R3 FST NUMBL SOCS1 NEO1 BMPR1A WNT10A IL6 BAD PDK4 MYC PRC1 ZNF205 TRIP13 CDKN2A CAMK2B PSMB7 TNF PGR PIK3R2 TUBA4A SIGIRR NOD2 PRKX CDKN1B GRIN2A AR CLEC5A TWIST2 ISM1 THBS1 EDN1 TCEAL1 PDGFRB ST6GALNAC2 MKI67 STAT1 EGF IL12RB2 HSPA2 IL11RA IRF6 VCAN ITPR1 LAMC2 BMP6 GATA3 NEIL3 EYA1 WNT11 BRCA2 SRPX CCL8 S1PR1 FGF9 CD34 PTGDS RB1 NCAPH2 BMP5 CD19 XRCC2 IL6R PIK3CA TGFB3 INHBA TP53 ADD1 RBX1 HOXB13 BLM PARP1 SPDEF TCF4 SCUBE2 RRM2 PSAT1 GATA4 MT1G FOXC2 FOXM1 TNKS2 NRXN3 RAD54L SACK1D SOX2 PARP4 NFKBIZ BBOX1 MELK MLH1 ARID1A EIF3B HDAC5 ADM JAG1 SERPINB5 TIMP4 NASP DLGAP5 BAX ANLN CKB RBL2 GDF5 SFRP2 NAT1 PRF1 BCL2 AGT HEMK1 MMRN2 GAS1 ZFYVE9 CCNA2 FSTL3 PROM1 WEE1 TBC1D9 PLAT CD27 CLDN4 ATAD2 PREP PPP2R2C RUNX3 RBL1 KRT6B FBN1 FAP PDGFRA SKP1 CFD OAS3 PALMD NDP ELOVL2 GRB2 BMP2 THBS4 MCM2 SLC39A6 CA12 TGFB2 ITGB3 PRKAA2 PIM1 LAD1 CDC25A CCR2 GZMA ETV4 TLX1 MIA ASPN ATP10B IL20RB CCNB1 NFATC1 SIX1 COLEC12 TFF3 KIFC1 H3C10 MDM2 AXIN2 NOTCH3 PIK3CD FGF13 FLI1 ATM HNF1A CDK6 PSMB9 BCL2A1 SLC44A4 SMAD3 CACNG1 FLNC EGLN3 DNAJC12 BDNF FOS APOD ITGB1 DUSP6 ROBO4 GRB7 WNT6 FUT3 EYA2 MME GREM1 RAD51C MIS18A EYA4 PTTG1 HIF1A EFNA5 CCNA1 CXCL12 KRT17 FZD8 AKT3 PRKACA FGF12 NGFR MYBL2 SERPINH1 OLFML2B BMPR2 TIGIT HAPLN1 OGN CD1E CDCA8 PCNA PLA2G4A IFT140 KIF14 IL2RB SERBP1 PIK3CG PLAAT4 CXCR6 PKMYT1 FGF18 SKP2 MUC1 PTGER3 SOCS2 HBB TMPRSS4 IL4R FGFR4 EDNRB TAP1 ANGPT1 KCNB1 PDCD1LG2 CMKLR1 UBE2C SNAI2 KLRK1 GPR160 UBE2T BBC3 H1-2 PDCD1 LTB RASAL1 CYP4F3 GZMB FGF7 HGF FOSL1 JAK2 DTX1 FGFR3 TNN TEK MAPK10 JCAD POPDC3 MS4A2 PTCH1 NR4A3 EREG DDB2 ORC6 EGLN2 PRLR IL1RN RAD52 CYBB RORA IL3RA TYK2 WDR77 DLL3 PCK1 AREG NRCAM GZMH POLQ WNT4 DTX3 SPC25 WNT2 PRKDC RASGRF2 TTK H2BC9 CDC7 IL13RA1 GGH CDKN2B PAX8 ID4 E2F5 BRCA1 BTG2 NUDT1 FGFR2 FGF2 MLPH HDAC1 BLVRA ASPM FGF1 JAK3 GTF2H2 CNTFR CD84 ACVR1C FNBP1 HOXB3 CEACAM5 H2BC26 CACNA2D1 BAMBI ERBB4 APOE FREM2 GZMM CCNE2 IL22RA2 IL20RA SNAI1 KAT2B DPT CEP55 GADD45A BORCS7 DLL4 LRP2 TLE3 ITGB6 CKMT1A LEF1 GADD45G CDKN1A SPN IL7R AURKB CLEC14A WT1 MAD2L1 IL24 ADAM12 NDC80 MED1 CKS1B BCL6B NTRK2 CDC14B SMC1B LIF PALB2 HOXA5 CDC14A PBX3 SYTL4 HES1 S100A7 TAPBP ALDH1A1 HDAC10 PHGDH GASK1B ABCA8 FZD7 CCND1 RAC3 CD274 GJB2 ARNT2 SP1 DDR2 FOXC1 EIF4E2 CDKN1C FGL2 TNFAIP6 E2F1 SMO DKK2 ITGA6 SMAD5 BCL2L1 CXCL10 EGFR CHIT1 AGR2 CLDN7 PYCARD ADCY9 CDCA7L LEP RNASE2 LAMB3 DLL1 HDAC11 NETO2 COL27A1 KIT GSK3B KIF23 LTBP1 LAG3 PLCB1 CCL2 SMURF2 BAG1 LPL CDK1 RORB SOX9 COL9A3 CPA3 VIT PPARG CLDN3 KIF11 MMP3 ACVR1B NUPR1 MET IKZF3 IBSP TBX1 TGFBR2 STC1 AGTR1 DUSP4 LRRC32 ACTR3B MMP11 CDKN3 CDH2 NKG7 CD24 CACNA1H HK2 CXXC5 CSF3R CDC25C BNIP3 MAPK1 COL7A1 FOXP3 CACNG4 SOX17 CTSW PSMB10 MAPK8IP2 EMCN CBLC TCF7L1 DDX39A ETV7 NPEPPS GNLY SELE FLT3 CRYAB CDH3 SHMT2 DEPDC1 CHRNA5 ID1 DSC2 FZD9 GNG4 TYMS KDR CDCA5 CCR5 PLCB4 ZIC2 HAS1 PIP TWIST1 TAP2 WNT5A SLPI PPP2CB ZEB2 AXIN1 FSTL1 VEGFA CCL3L1 KIF2C EPAS1 IL1B FHL1 PRKCA MAF TSPAN1 XRCC3 MYCT1 F3 INHBB IDO1 MARCO CXADR FOXA1 CXCL8 APH1B CCL4 CACNG6 PDE9A NSD3 NPR1 HOXA7 JAM2 HEG1 FGF10 PPP2R1A IRX1 HDC TMPRSS2 CD276 MFNG CDC25B NSD1 GPC4 TOP2A BIRC5 BCL11A CD163 CD68 CACNA2D3 FXYD3 NUF2 PPARGC1A PGK1 EXO1 TFDP1 CEACAM6 LIFR HDAC2 CACNA1D RAC2 PLA2G4F RPS6KB2 BCAS1 WNT5B IGF1R KRT5 PIK3R1 AURKA TNFSF10 LEPR ATOSA RELN JAG2 SPRY4 COL11A1 SPRY2 CHI3L1 BMPR1B RAD51 ENO1 VEGFD BMP8A ESPL1 PDGFB ITGAV RPS6KB1 MAP3K12 LAMA3 GPX3 TLR4 CDH5 ESR1 SFRP4 SOCS3 ZBTB16 IGF1 CD44 CCNE1 CENPF PRKACB TPSAB1 GHR SUV39H2 CHEK2 COL2A1 NRXN1 MMP9 TGFB1 B3GNT3 EIF4EBP1 TFF1 CAV1 PLA2G2A OCLN PLCE1 NEIL1 CDKN2C PFDN2 TNKS ECM2 FAM124B MMP14 NR4A1 SHE ELK3 RASGRF1 VIM ZFPM2 SFN MAPK3 KRT14 PRKCB PECAM1 MCM3 SCARA5 FZD10 KRT7 ICAM1 DIPK2B COMP SIDT1 ISG15 CDKN2D ROCK1 SPRY1 CCND2 GADD45B MUS81 MLLT3 CDC6 DKK1 TYMP CCR1 BAIAP2L1 SKA3 PTGS2 GLI3 SHC2 GDF15 NCAM1 MEOX2 RNF103 RPS6KA5 ID2 PARP2 KIAA0040 TTYH1 GRIN1 SHC4 MYCN LEFTY2 TIE1 CD36 CXCL13 DTX4 HOXA9 PTEN ACVRL1 SMAD4 PAX5 THY1 GABRP DCN JUN ALDOA POLD1 COL6A3 WIF1 MTOR IL2RA PIK3R5 PLA2G3 MAP2K4 HELLS NOTCH1 EP300 ANXA9 CCL5 GRIA3 JAK1 EIF2AK3 FLRT3 CDC20 FANCF BMP7 ELF3 PLA1A CHAD ENPP2 SMAD1 CCL21 SPP1 HDAC6 BAIAP3 ZEB1 CCL7 LEMD1 SFRP1 TSPAN7 THBS2 ERBB2 CDH1 MAML2 LFNG WNT7B DHRS2 HMGA1 CXCL5 CALML5 SOX10 SLC2A1 CXCL9 MAPT CLDN1 ROCK2 MMP7 TMEM45B WRN IL1R2 CD8B MSR1 CREBBP NOTCH2 EFNA3 RFC4 COL4A6 BMP4 MRE11 RASGRP1
Column: Table1.xlsx-2_Full_gene_list-Unnamed_1

Genes (11): ROBO4 TIE1 MMRN2 KDR CLEC14A BCL6B PALMD FAM124B MYCT1 CDH5 DIPK2B
Column: Table1.xlsx-3_Genes_in_the_gene_expr_sign-Endothelial_cells

Genes (8): PRF1 GZMB GNLY GZMA KLRK1 NKG7 CTSW GZMH
Column: Table1.xlsx-3_Genes_in_the_gene_expr_sign-Cytotoxic_cells

Genes (11): EXO1 RRM2 CCNB1 CEP55 MKI67 MELK CDC20 CENPF UBE2C ANLN KIF2C
Column: Table1.xlsx-3_Genes_in_the_gene_expr_sign-BC_proliferation

Genes (6): LRRC32 COL6A3 PDGFRB FAP OLFML2B ADAM12
Column: Table1.xlsx-3_Genes_in_the_gene_expr_sign-BC_stroma

Genes (6): HLA-A TAP1 HLA-B TAPBP HLA-C TAP2
Column: Table1.xlsx-3_Genes_in_the_gene_expr_sign-APM

Genes (5): PRF1 GNLY GZMH GZMA GZMB
Column: Table1.xlsx-3_Genes_in_the_gene_expr_sign-BC_cytotoxicity

Genes (5): AXIN1 BAX BBC3 BAD BCL2L1
Column: Table1.xlsx-3_Genes_in_the_gene_expr_sign-BC_Apoptosis

Genes (5): CCL2 CCL8 CCL7 CCL3L1 CCL4
Column: Table1.xlsx-3_Genes_in_the_gene_expr_sign-BC_Inflammatory_chemokines

Genes (44): CEP55 KIF23 MAP2K4 CDKN3 TOP2A GATA3 CCND1 NUDT1 ATAD2 FOXM1 BTG2 MCM3 CDK1 CENPF KIAA0040 SLC39A6 KIFC1 CDC25B POLD1 TAP1 PREP FNBP1 DDB2 PTTG1 CKS1B MAD2L1 MKI67 CDC25C TCEAL1 GGH NEO1 NPEPPS TUBA4A CCNA2 RFC4 CDKN1A RNF103 CDCA7L MYBL2 TRIP13 NCAPH2 UBE2C AURKA APH1B
Column: Table1.xlsx-3_Genes_in_the_gene_expr_sign-p53

Genes (27): ANXA9 CDCA8 PFDN2 ADD1 HEMK1 TCEAL1 ELOVL2 ESR1 SHMT2 MAPT TFF1 IFT140 SERBP1 PGR BORCS7 PTGER3 TBC1D9 WDR77 TLE3 DDX39A SYTL4 ADCY9 ITPR1 SCUBE2 DNAJC12 NAT1 EIF3B
Column: Table1.xlsx-3_Genes_in_the_gene_expr_sign-ER_signaling

Genes (28): SNAI2 ITGB6 SFRP1 GDF15 FHL1 S100A14 TSPAN1 SLPI CLDN3 FSTL1 VIM VCAN AGR2 CBLC CEACAM6 TCF4 ELF3 CXADR TMPRSS2 WNT5A MUC1 JAM2 CLDN7 CAV1 BMP7 CDH1 HEG1 DDR2
Column: Table1.xlsx-3_Genes_in_the_gene_expr_sign-differentation

Genes (22): ADM CLDN4 MMP3 CLDN3 TGFB1 THY1 SNAI2 PIK3CD ADAM12 DEPDC1 MUC1 ITGB1 CLDN7 CD44 CDC20 ZFPM2 SNAI1 TWIST1 ZEB2 HES1 HLA-DPB1 ITGA6
Column: Table1.xlsx-3_Genes_in_the_gene_expr_sign-claudin_low_lin

Genes (52): NETO2 CHRNA5 GJB2 RRM2 MCM2 CDC7 MT1G FLRT3 ATP10B DEPDC1 KRT6B CYP4F3 BBOX1 SACK1D PCNA PKMYT1 POLD1 POLQ TYMS BLM BTG2 TRIP13 KCNB1 BRCA1 RFC4 CD68 SPC25 NEIL3 CCNE1 MME H1-2 CCNA2 ASPM DCN CDCA8 LEMD1 ANLN KIF14 IL1R2 MCM3 TTK DDX39A CCNB1 CDKN1C HLA-E ISM1 ADM ST6GALNAC2 FXYD3 CRYAB SKA3 EXO1
Column: Table1.xlsx-3_Genes_in_the_gene_expr_sign-BRCAness

Genes (63): PRC1 CHRNA5 RAD54L KIF11 MT1G ADM DDX39A BRCA1 MCM3 KCNB1 H1-2 CRYAB FLRT3 ANLN EXO1 KIF14 HELLS DCN FXYD3 DLGAP5 TTK CDCA8 CDKN1C NEIL3 AURKB BBOX1 ST6GALNAC2 DEPDC1 CD68 CCNA2 ATP10B POLQ ISM1 NETO2 ASPM CKB RRM2 TYMS IL1R2 SACK1D RFC4 SPC25 LEMD1 MME MCM2 CDCA5 TRIP13 BTG2 CYP4F3 ESPL1 PKMYT1 KIF2C CCNE1 POLD1 PCNA SKA3 KRT6B TUBA4A HLA-E BLM CDC7 CCNB1 GJB2
Column: Table1.xlsx-3_Genes_in_the_gene_expr_sign-BRCAnessfittedtoDNAscar

Genes (14): FGFR4 UBE2T FOXA1 NAT1 GPR160 MAPT PGR ESR1 NUF2 CCNB1 PHGDH TMEM45B GRB7 SLC39A6
Column: Table4.docx-0-Variable

Paper: PMC10916684
